Paper: PMC9307497
Gene lists read by software from the paper's tables and supplementary files (Rummagene). Names were converted to human gene symbols, whatever the organism studied; row order is not kept.

Column: main.nxml--Genes
Caption: intersection genes (11 genes) from the above ETCM and TCMSP databases, as shown in **Table 1**  Active compounds of SB corresponding to intersecting genesSULT2B1NR1H4AKR1C1DPEP1TMPRSS3PRSS22KLK6KLK11TMPRSS13SH2D4ARAB25
Genes (11): AKR1C1 NR1H4 SULT2B1 DPEP1 PRSS22 TMPRSS13 SH2D4A KLK11 RAB25 KLK6 TMPRSS3
